Gene lists read by software from the paper's tables and supplementary files (Rummagene). Names were converted to human gene symbols, whatever the organism studied; row order is not kept.

Genes (7): PTK2B, TNK1, MATK, FER, JAK1, EGFR, KIT
Column: Supplementary_Data2.pdf-4-E; Supplementary_Data2.pdf-4-F

Genes (7): JAK2, ABL1, NTRK2, SRMS, FLT4, FGFR1, RET
Column: Supplementary_Data2.pdf-4-G; Supplementary_Data2.pdf-4-H

Genes (10): ZAP70, ROR1, TXK, JAK3, BMX, MET, FGFR2, TNK2, SYK, MUSK
Column: Supplementary_Data2.pdf-4-I; Supplementary_Data2.pdf-4-J

Paper: PMC10859826
